Source: Rummagene, which extracts columns of genes from supplementary tables. Genes are given as human symbols even where the study used another organism, and not in the table's order.

Genes (59): ABCA1, ADGRG6, ADGRL2, ADGRL3, AGTR1, AR, AXL, C3AR1, C5AR1, CADM1, CD36, CD44, CD47, CD74, CDH1, CDH2, CLDN1, CLDN2, CLSTN1, CMKLR1, CSF1R, DAG1, EPHA3, EPHA4, FGFR2, GRIA3, GRM1, IGF2R, LRP8, LRRTM3, MERTK, MET, NLGN1, NR1H2, NR1H3, NR1I2, NUCLEOLIN, P4HB, PARD3, PLAUR, PLXNA2, PLXNA4, PLXNB1, PLXNB2, PPARA, PPARD, PPARG, PROCR, PTPRF, PTPRM, RORA, RORC, SDC1, SDC2, SDC4, SORL1, TNFRSF10A, TNFRSF21, VCAM1
Column: 12864_2026_13137_MOESM1_ESM.xlsx-Supplement_Table_S12-receptor

Paper: PMC13647604 (part 3 of 3)
